Paper: PMC4819309
Gene lists read by software from the paper's tables and supplementary files (Rummagene). Names were converted to human gene symbols, whatever the organism studied; row order is not kept.

Column: CMJ-129-860.nxml--Gene
Caption: substitutes and 3 small InDels, were identified on the 45 genes [Table 3 and **Supplementary Table 3**]  Variants detected in the 45 cataract genes in the probandSLC16A12PITX3BEST1JAM3GJA3CNBPCTDP1EPHA2BFSP1ABHD12CRYAACRYBB3CRYBB2CRYBA4CRYGDFYCO1BFSP2SLC33A1EYA1TDRD7NHSMAFGJA8RAB3GAP2
Genes (24): CRYAA, CNBP, PITX3, FYCO1, SLC16A12, TDRD7, EYA1, RAB3GAP2, EPHA2, GJA3, SLC33A1, BEST1, CRYBA4, CRYBB3, GJA8, MAF, NHS, CRYGD, ABHD12, BFSP2, CRYBB2, CTDP1, BFSP1, JAM3
